Gene lists read by software from the paper's tables and supplementary files (Rummagene). Names were converted to human gene symbols, whatever the organism studied; row order is not kept.

Genes (2210): A2M, AAAS, AARS2, ABAT, ABCA1, ABCA5, ABCA6, ABCA9, ABCB1, ABCC1, ABCC3, ABCD4, ABCG1, ABHD11, ABHD12, ABHD17B, ABHD8, ABLIM3, ACADM, ACADSB, ACER2, ACKR2, ACLY, ACO1, ACOT11, ACOX1, ACP2, ACP5, ACSL1, ACSL3, ACTB, ACTN1, ACTN4, ACTR10, ACTR1A, ACTR1B, ACTR2, ACTR3B, ACVR1, ACVR2A, ADAM17, ADAM9, ADAMTSL4, ADAP1, ADAR, ADAT2, ADD1, ADD3, ADGRG6, ADHFE1, ADI1, ADK, ADPGK, ADRM1, AFDN, AFF1, AFF4, AFG1L, AFTPH, AGAP3, AGGF1, AGK, AGO1, AGO3, AGPAT2, AGPAT3, AIFM2, AIG1, AK3, AK4, AKAP19, AKAP7, AKAP9, AKR1A1, AKT1, AKT1S1, AKTIP, ALDH3A2, ALDH9A1, ALDOA, ALG1, ALG11, ALKBH5, ALKBH7, ALS2, AMFR, AMPD2, AMT, ANAPC16, ANG, ANKEF1, ANKRD13D, ANKRD28, ANKRD37, ANKRD40, ANKRD50, ANKS3, ANO6, ANO8, ANPEP, ANXA11, ANXA4, ANXA7, ANXA9, AOC3, AOPEP, AP1AR, AP1G1, AP1G2, AP3B1, AP3S1, APAF1, APLP2, APMAP, APOC1, APOL1, APP, APPBP2, AQR, ARAP1, ARB2A, ARCN1, ARF1, ARF3, ARF4, ARF6, ARFGAP1, ARFGAP3, ARFGEF2, ARG2, ARHGAP1, ARHGAP12, ARHGAP17, ARHGAP18, ARHGAP21, ARHGAP26, ARHGAP45, ARHGAP5, ARHGEF1, ARHGEF10L, ARHGEF12, ARHGEF2, ARHGEF3, ARHGEF7, ARID5A, ARID5B, ARIH1, ARIH2, ARL2BP, ARL6, ARL8B, ARLN, ARMC5, ARNT, ARPC1B, ARPIN, ARPP19, ARRB2, ARRDC3, ARSB, ARSG, ASAH1, ASAP1, ASAP3, ASB16, ASB2, ASB8, ASGR2, ASH2L, ASL, ASPA, ASXL2, ATAD5, ATF2, ATF6, ATG2A, ATG5, ATL3, ATMIN, ATP10D, ATP11A, ATP1B1, ATP2B1, ATP6V0A1, ATP6V0D1, ATP6V0E1, ATP6V0E2, ATP6V1C1, ATP6V1G1, ATP7B, ATRN, ATXN1, ATXN1L, ATXN2, ATXN7L2, ATXN7L3, AVEN, AVL9, AVPI1, AXIN1, AZI2, AZIN1, B3GNT2, B4GALT5, B4GALT7, BAG1, BAG2, BAIAP2, BATF2, BAZ1B, BBS5, BBS9, BCAT2, BCL2L1, BCL2L11, BCL2L13, BCL3, BCL6, BCL7B, BCL9L, BCO2, BDH1, BEND3, BET1L, BIRC6, BLCAP, BLVRB, BMF, BMP2K, BNIP2, BNIP3, BPTF, BRI3, BRIP1, BRK1, BRPF3, BSG, BTBD10, BTBD19, BTBD3, BTF3L4, BTG1, BTN3A1, BTN3A2, C11orf24, C12orf57, C14orf119, C17orf75, C19orf12, C1RL, C20orf96, C2CD5, C4BPB, C6orf89, CA13, CAB39, CABIN1, CABLES1, CACFD1, CALD1, CALM1, CALM2, CALR, CAMKK1, CANT1, CANX, CAPG, CAPN1, CAPNS1, CAPRIN2, CAPS2, CAPZA2, CARS2, CASC3, CASK, CASKIN2, CASP7, CASP8, CASP8AP2, CAST, CBX1, CC2D1B, CCAR2, CCDC117, CCDC12, CCDC150, CCDC154, CCDC183, CCDC43, CCDC57, CCDC88B, CCDC88C, CCDC92, CCDC93, CCM2, CCNB1IP1, CCNDBP1, CCNL1, CCNYL1, CCSER2, CCT5, CD14, CD2AP, CD320, CD55, CD63, CD68, CD7, CD9, CD99, CDC14B, CDC27, CDC34, CDC42, CDC42BPA, CDC42EP2, CDC42EP4, CDC5L, CDC73, CDH24, CDIP1, CDIPT, CDK19, CDK2AP2, CDK6, CDS1, CDV3, CEACAM1, CEBPB, CEBPZOS, CELF1, CEMIP2, CENPP, CEP131, CEP135, CEP170B, CEP295, CEP41, CEP78, CEP95, CERK, CERT1, CFAP61, CFAP69, CFL1, CHCHD7, CHD3, CHD8, CHFR, CHID1, CHMP2A, CHMP3, CHMP7, CHN2, CHP1, CHRAC1, CHRNB2, CHRNE, CHST13, CHST15, CHTF8, CIAO2B, CIC, CIDEB, CIP2A, CITED2, CIZ1, CKAP4, CLASP1, CLCN3, CLCN7, CLDN12, CLEC16A, CLIC1, CLIC4, CLIP1, CLK1, CLN3, CLNS1A, CLOCK, CLPTM1L, CLTA, CLTC, CMC1, CMC2, CMPK1, CMTM7, CMTM8, CMTR2, CNBP, CNDP2, CNEP1R1, CNOT1, CNPPD1, CNPY3, CNTNAP1, CNTRL, COASY, COG3, COG4, COG6, COMMD7, COMT, COMTD1, COPB1, COPB2, COPS3, COPS6, COQ10B, CORO1B, CORO1C, COX6A1, CP, CPD, CPEB3, CPOX, CPQ, CPT1A, CPTP, CREB1, CREBRF, CRELD1, CREM, CRK, CRKL, CRLS1, CRTAP, CRTC2, CRYL1, CSGALNACT2, CSNK1A1, CSNK1D, CSNK1G2, CSRP1, CSTB, CTDP1, CTDSP1, CTDSP2, CTH, CTIF, CTNNA1, CTNNB1, CTNNBIP1, CTSA, CTSB, CTSD, CTSH, CTTN, CUEDC1, CUL5, CUL7, CUTA, CUTC, CXADR, CXCL2, CYB5A, CYB5B, CYB5R3, CYBA, CYLD, CYP27A1, CYP2R1, CYP3A5, CYP51A1, CYTH2, D2HGDH, DAAM1, DAD1, DAGLB, DAPP1, DARS1, DAZAP2, DCAF10, DCAF12, DCAF15, DCAF4, DCAF5, DCAF6, DCBLD1, DCLRE1C, DCP1A, DCTD, DCTN1, DCTN4, DCUN1D3, DCXR, DDAH2, DDHD1, DDIT4, DDX18, DDX6, DEDD2, DEF8, DENND2B, DENND4A, DENND4B, DENND4C, DENR, DEPDC5, DEXI, DGKA, DGKD, DGUOK, DHCR24, DHCR7, DHDDS, DHRS3, DHRS7, DHX57, DIABLO, DIO1, DIPK2A, DIS3L, DLC1, DLG5, DLGAP4, DMAC2L, DMPK, DNAAF9, DNAH1, DNAH14, DNAJB14, DNAJB9, DNAJC12, DNAJC5B, DNAJC6, DONSON, DOP1B, DPEP2, DPP8, DPY19L1, DRAM1, DRC8, DRG2, DSTYK, DTD1, DTX4, DUS2, DUS4L, DUSP10, DUSP11, DUSP22, DUSP28, DUSP3, DUSP4, DUSP6, DYM, DYNC1LI2, DYNLL1, DYNLRB1, DYNLT1, DYRK1A, DZANK1, E2F3, E2F4, ECE1, ECH1, ECI1, ECM2, EDC3, EDEM1, EDEM2, EEA1, EEF2K, EEIG1, EEPD1, EFCAB14, EFTUD2, EGLN2, EGLN3, EHD4, EIF1, EIF1B, EIF2AK1, EIF2AK3, EIF4EBP1, EIF4G2, EIF6, ELAC2, ELL, ELMO1, ELOVL1, ELOVL6, ELP6, EML2, EML4, EMP2, ENC1, ENG, ENO1, ENO2, ENOSF1, ENTR1, EOGT, EPAS1, EPB41L2, EPB41L3, EPDR1, EPG5, EPHX1, EPM2AIP1, EPOR, EPRS1, ERCC1, ERF, ERGIC1, ERGIC3, ERLEC1, ERN1, ERRFI1, ESCO1, ESYT1, ESYT2, ETF1, ETFA, ETFB, ETFRF1, ETHE1, ETNK1, ETS2, EVL, EXOC2, EXOC6B, EXTL3, EZH1, EZR, F11R, F5, FAAP20, FABP3, FADS1, FADS2, FAF2, FAM107B, FAM110A, FAM120B, FAM135A, FAM13A, FAM161A, FAM162A, FAM174A, FAM177A1, FAM186A, FAM241A, FAM3A, FAM47E, FAM53B, FAM8A1, FANCA, FANCL, FARP1, FASN, FBLN1, FBXL12, FBXL18, FBXL8, FBXO25, FBXO28, FBXO3, FBXO33, FBXO38, FBXO7, FCGRT, FCHO2, FCHSD2, FDFT1, FDXR, FEM1B, FER, FEZ2, FGD4, FGFR1, FGGY, FHIP2A, FHIT, FILIP1L, FKBP1B, FKBP4, FLII, FLNA, FMNL1, FNBP1, FNDC3B, FNIP1, FNIP2, FOSL2, FOXJ3, FOXN2, FOXP1, FOXP4, FOXRED2, FPGS, FRAT1, FRAT2, FRK, FRMD8, FRRS1L, FRS2, FRY, FTH1, FTL, FYB2, FYCO1, FZD5, G6PC1, GAB2, GABARAPL2, GADD45A, GADD45B, GAK, GALE, GALM, GALNT4, GAPDH, GATAD2B, GATD3, GCA, GCHFR, GCNT1, GDE1, GDI2, GDPD1, GDPGP1, GFI1, GFPT1, GGA1, GHDC, GINS3, GK, GLG1, GLIS3, GLMN, GLRX, GLS2, GLUD1, GLYATL1, GLYCTK, GMPPA, GNAI2, GNAI3, GNAL, GNE, GNG4, GNG5, GNS, GOLGA2, GOLGA4, GOLGA5, GOLGB1, GOPC, GORASP2, GOSR2, GPATCH3, GPATCH8, GPC6, GPCPD1, GPI, GPN1, GPN3, GPR108, GPR155, GPR157, GPR160, GPR35, GPRC5A, GPRC5B, GPS2, GPSM1, GPX1, GRB2, GRK2, GRK6, GRN, GRSF1, GSDMD, GSK3A, GSK3B, GSN, GSS, GSTM2, GSTO1, GTF3C6, GUSB, GZF1, H3-3B, HACD3, HAL, HAPLN4, HAUS8, HCFC2, HDAC1, HDAC11, HDAC4, HDAC5, HDAC7, HDLBP, HEBP2, HEG1, HELB, HELZ, HEMK1, HERC1, HERC5, HERPUD2, HES6, HEXA, HEXB, HHEX, HIBADH, HIF3A, HIKESHI, HINT2, HINT3, HIPK1, HIPK3, HIVEP1, HIVEP2, HM13, HMGA1, HMGCR, HMGCS1, HMGN3, HMGN4, HMGXB3, HMOX1, HNMT, HNRNPH1, HNRNPK, HNRNPL, HNRNPLL, HPCAL1, HPS3, HS1BP3, HSD17B11, HSD17B4, HSD3B7, HSDL2, HSF4, HSP90AB1, HSPA4L, HSPA5, HSPA6, HSPB1, HUS1, HYAL2, HYKK, HYOU1, ICE1, ICOSLG, ID1, IDE, IDH1, IDI1, IER3, IER5L, IFFO1, IFIT3, IFNAR1, IGF2, IGF2BP2, IGF2BP3, IGF2R, IGFBP4, IL11RA, IL13RA1, IL1R1, IL1R2, IL1RN, IL6R, ILK, IMP3, IMPDH1, INF2, ING1, INKA1, INO80D, INPP4A, INPP5A, INPP5B, INSIG2, INSR, INTS12, INTS9, IP6K1, IPCEF1, IPMK, IPO13, IQCE, IQGAP2, IQSEC1, IRF1, IRF2BP1, IRF2BP2, IRF2BPL, IRS1, ITCH, ITGA1, ITGA2, ITGA6, ITGAE, ITGAL, ITGAV, ITPR2, ITPRID2, ITPRIPL2, IVNS1ABP, JAG1, JARID2, JDP2, JOSD1, JPT1, JRKL, JTB, JUNB, JUND, KANK1, KANSL2, KANSL3, KAT6A, KATNB1, KBTBD2, KCMF1, KCNAB2, KCTD11, KCTD2, KCTD20, KCTD21, KCTD7, KDELR1, KDELR2, KDM2A, KDM3A, KIAA0232, KIAA1958, KIDINS220, KIF13A, KIF16B, KIF1B, KIF3C, KIFBP, KIFC3, KLC1, KLF11, KLF13, KLF3, KLF6, KLHDC3, KLHDC4, KLHL11, KLHL12, KLHL18, KLHL22, KLHL36, KLLN, KPNA3, KPNA6, KRAS, KRCC1, KYAT1, KYNU, LACTB, LAPTM4A, LARP1, LARP4, LASP1, LBHD1, LCAT, LDHA, LDLR, LEPR, LEPROT, LETMD1, LFNG, LGALS1, LHFPL2, LIG4, LIMS1, LITAF, LLGL2, LMBRD1, LMLN, LNPEP, LONP2, LONRF3, LPCAT1, LPCAT3, LPIN3, LRATD2, LRBA, LRCH1, LRP10, LRP3, LRP4, LRPAP1, LRRC47, LRRC59, LRRC61, LRRC74A, LRRCC1, LRRFIP1, LRRFIP2, LSM11, LSM14A, LSM14B, LSM8, LSR, LTB4R, LTBR, LUC7L, LUC7L3, LYL1, LYPLA1, LYSMD1, LYSMD3, LZTR1, LZTS2, MACF1, MACROH2A1, MAF, MAFK, MAGEF1, MAML3, MAN1A1, MAN1A2, MAP1LC3B, MAP2K1, MAP2K3, MAP4, MAP4K4, MAPK1, MAPK11, MAPK13, MAPK3, MAPK6, MAPK8IP3, MAPKAPK3, MAPRE1, MAPRE2, MARCHF6, MARF1, MAST2, MBD2, MBNL2, MBTPS1, MC1R, MCM9, MCOLN1, MCU, MDFIC, MDH1, MEAF6, MED1, MED18, MED4, MED8, MEF2D, MELTF, MERTK, MET, METAP1D, METTL5, METTL8, METTL9, MFNG, MFSD1, MIA2, MICAL2, MICU1, MIER1, MIER2, MIF, MISO1, MKNK1, MKRN1, MKRN2, MLEC, MLF2, MLKL, MLLT10, MLXIP, MMAB, MMACHC, MMD, MMS19, MOB1B, MOB3C, MOB4, MOCS3, MOGAT3, MOGS, MON1B, MORF4L1, MORN2, MOV10, MPG, MPHOSPH9, MPP1, MPPE1, MPV17L, MRO, MRPL33, MRPS6, MSANTD4, MSMO1, MSRB2, MT1E, MT1F, MT1G, MT1X, MTA3, MTCH1, MTCH2, MTERF1, MTF1, MTF2, MTHFD2, MTHFR, MTMR10, MTMR12, MTMR14, MTMR9, MTSS1, MTUS1, MVD, MXD1, MXI1, MXRA8, MYADM, MYC, MYCBP2, MYCL, MYL12A, MYO10, MYO1B, MYO1C, MYOM1, MZF1, MZT2A, N4BP1, N4BP2L1, N4BP2L2, NAA30, NAA40, NAALADL1, NABP1, NACC2, NADK, NADK2, NAMPT, NAPA, NASP, NAXD, NBEAL2, NBR1, NCBP3, NCK1, NCKAP5L, NCOA3, NCOA4, NCOA6, NDE1, NDFIP1, NDRG1, NDRG2, NDST2, NDUFA12, NDUFAF3, NDUFB1, NDUFS7, NECAP2, NECTIN4, NEDD9, NEK10, NEMP2, NEU1, NEURL4, NFATC3, NFE2L1, NFE2L2, NFIA, NFIC, NFIL3, NFIX, NFKBIA, NFKBIZ, NFYB, NFYC, NHERF2, NIBAN2, NID1, NIPAL2, NIPAL3, NLRC4, NLRC5, NLRP12, NLRX1, NMD3, NMNAT1, NMRK1, NMT1, NNMT, NOD1, NOD2, NOL3, NOL4L, NPDC1, NPHP1, NPRL2, NPTN, NQO1, NR1H2, NR2C1, NRBF2, NRBP1, NRDC, NREP, NRIP1, NRSN2, NSDHL, NT5E, NTAN1, NUAK1, NUCB1, NUDCD3, NUDT13, NUDT7, NUMB, NUP210, NUPR1, NUS1, OAF, OAS1, OAZ1, OCRL, OGDH, OGFOD2, OGT, OPA3, OPN3, OPRL1, OPRM1, ORC2, OSBPL11, OSBPL2, OSBPL7, OSGIN1, OTUD1, OTUD3, OTULIN, OXR1, OXSR1, P2RY2, P2RY8, P4HA2, P4HB, PABPC1L, PABPC4, PACSIN2, PAFAH1B1, PAM16, PAN2, PANK1, PANK2, PAOX, PAPOLG, PAQR4, PAQR7, PARD6A, PARP12, PARP3, PARP4, PARP9, PARVB, PASK, PAXX, PBDC1, PC, PCBD1, PCBP1, PCCA, PCF11, PCGF5, PCID2, PCK2, PCNX4, PCYT2, PDCD6IP, PDE4A, PDE6D, PDE6G, PDE7A, PDGFRA, PDHX, PDIA5, PDK4, PDP2, PDXDC1, PDXK, PELI1, PEPD, PER1, PEX13, PFKFB3, PFN1, PGAP6, PGK1, PGLS, PGRMC2, PGS1, PHACTR4, PHETA1, PHKA2, PHLPP1, PI4K2B, PICALM, PIEZO1, PIGK, PIGO, PIK3AP1, PIK3C2B, PIK3CA, PIK3R3, PIM1, PINK1, PIP4P1, PIP4P2, PIP5K1C, PISD, PITPNC1, PJA2, PKD2, PKIG, PKM, PKNOX1, PLA2G6, PLBD2, PLCB1, PLCD1, PLCG1, PLD1, PLD6, PLEC, PLEKHA7, PLEKHA8, PLEKHB2, PLEKHF1, PLEKHG3, PLIN2, PLIN3, PLIN5, PLK2, PLOD1, PLOD2, PLPBP, PLPP5, PLSCR3, PLXDC1, PLXNB2, PLXNC1, PLXND1, PNISR, PNMA1, PNP, PNPLA2, PNPLA3, PNPLA6, PNRC1, POFUT4, POGK, POLN, POLR2A, POLR2C, POLR2M, POMK, POMP, PON2, POU6F1, PPAN-P2RY11, PPIB, PPID, PPL, PPM1A, PPP1CB, PPP1CC, PPP1R15A, PPP1R3E, PPP2CB, PPP3R1, PPP4C, PPP4R3A, PPP6R3, PRCP, PRDM10, PRDX1, PREP, PRICKLE1, PRKAB1, PRKACA, PRKAG1, PRKAR1A, PRKCD, PRMT2IP, PRMT7, PRNP, PROS1, PRPF3, PRR5, PRRC1, PRUNE1, PSAP, PSD4, PSEN1, PSMA6, PSMB10, PSMB6, PSMD2, PSME1, PSME3, PSTK, PSTPIP1, PTBP1, PTBP3, PTDSS2, PTEN, PTGFRN, PTK2B, PTPDC1, PTPN1, PTPN11, PTPN12, PTPN2, PTPRA, PTPRN2, PTTG1IP, PUM2, PUS1, PUS10, PWWP2B, PXDC1, PXK, PYCR1, PYGL, QKI, QSER1, QSOX1, QTGAL, QTRT1, RAB10, RAB11A, RAB11FIP5, RAB1A, RAB20, RAB21, RAB28, RAB2B, RAB33B, RAB35, RAB37, RAB3D, RAB3GAP1, RAB3GAP2, RAB4A, RAB5B, RAB7A, RABGEF1, RAD23A, RAD23B, RAD9A, RALA, RALB, RALBP1, RALGAPB, RALGDS, RAMAC, RAP1GDS1, RAP2B, RAPGEF1, RAPH1, RARA, RARB, RARG, RARS1, RASGRP2, RASSF3, RB1CC1, RBKS, RBM34, RBM39, RBMS1, RBPJ, RBPMS, RBSN, RCAN1, RCL1, RDH11, REL, RELA, RELL1, RERE, RESF1, RETREG3, REV3L, REXO2, RFC2, RFC3, RFESD, RFX5, RGS12, RGS2, RGS3, RHBG, RHEB, RHOB, RHOBTB1, RHOBTB3, RHOC, RHOU, RIC1, RILP, RILPL1, RIMOC1, RIN1, RIN2, RIN3, RIOK3, RIPOR1, RLF, RMDN2, RMDN3, RMI2, RMND1, RNASE4, RNASET2, RNF10, RNF11, RNF121, RNF14, RNF145, RNF146, RNF149, RNF166, RNF168, RNF38, RNPEP, ROCK2, ROGDI, ROMO1, RORC, RPF2, RPH3AL, RPN1, RPRD1A, RPS27, RPS27L, RPS6KA1, RPS6KA4, RPS6KA5, RRAGA, RRAGC, RRAS, RRBP1, RREB1, RSBN1, RSF1, RSPH3, RSRC1, RSU1, RTCA, RTKN2, RTL8C, RTN2, RTN3, RTN4, RTTN, RUNX1, RUSC2, RYBP, SACK1G, SAG, SAMD10, SAMD4B, SAMHD1, SARAF, SASH1, SAT1, SAT2, SBF2, SC5D, SCAI, SCAMP2, SCAMP3, SCAMP5, SCARB2, SCD, SCFD1, SCN9A, SCNN1D, SCOC, SCPEP1, SDC4, SDCBP, SDF4, SDHAF3, SEC11A, SEC13, SEC14L6, SEC23A, SEC23B, SEC24A, SEC24C, SEC31A, SEC61A1, SEC61G, SECISBP2L, SELENOM, SELENOP, SEMA4B, SEMA4C, SEMA7A, SEPTIN10, SEPTIN2, SERGEF, SERINC1, SERINC2, SERINC5, SERPINA1, SERPINA10, SERPINB6, SERPINB8, SERPINF1, SERPINF2, SERPINH1, SERTAD3, SETBP1, SETMAR, SEZ6, SF3B6, SFXN4, SGK1, SGMS1, SGSH, SGSM3, SGTB, SH2B1, SH3BGRL2, SH3BP2, SH3BP4, SH3GLB1, SH3TC1, SHARPIN, SHB, SHC1, SHISA5, SHLD2, SHMT1, SHTN1, SIAH1, SIAH2, SIGIRR, SIGLEC1, SIK2, SIL1, SIPA1, SIRAL1, SIRT2, SIRT3, SIX5, SKIL, SLC11A1, SLC11A2, SLC12A4, SLC12A5, SLC15A4, SLC16A1, SLC16A10, SLC16A5, SLC17A5, SLC17A9, SLC18B1, SLC20A2, SLC22A4, SLC25A13, SLC25A20, SLC25A24, SLC25A36, SLC25A38, SLC25A45, SLC25A51, SLC26A2, SLC26A6, SLC27A3, SLC27A4, SLC2A4RG, SLC2A9, SLC31A1, SLC33A1, SLC35A2, SLC35A3, SLC35C1, SLC35D2, SLC35E1, SLC35F5, SLC35F6, SLC36A1, SLC38A2, SLC38A7, SLC39A10, SLC39A11, SLC39A13, SLC39A14, SLC40A1, SLC41A3, SLC43A2, SLC44A1, SLC4A2, SLC4A7, SLC61A1, SLC66A3, SLC75A1, SLC7A5, SLC9B2, SLCO2B1, SLCO4A1, SLTM, SMAD3, SMAD6, SMAD7, SMAP1, SMAP2, SMARCAL1, SMG6, SMG8, SMIM14, SMIM15, SMIM29, SMIM3, SMIM30, SMPD3, SMS, SMURF1, SMURF2, SNAPC2, SND1, SNN, SNRNP27, SNRPB2, SNTB1, SNTB2, SNU13, SNUPN, SNX1, SNX10, SNX11, SNX14, SNX2, SNX24, SNX25, SNX3, SNX33, SNX4, SNX6, SOCS2, SOD2, SORL1, SOS1, SOWAHD, SOX12, SOX4, SP3, SPAG7, SPAG9, SPAST, SPATS2L, SPEN, SPG7, SPIRE2, SPOPL, SPPL2A, SPPL3, SPR, SPRED2, SPRY2, SPRY4, SPRYD3, SPRYD7, SPTLC2, SPTSSA, SRD5A3, SREBF2, SRP54, SRP9, SRSF7, SRXN1, SS18, SSB, ST13, ST3GAL3, STAM2, STAMBP, STAT3, STAT5B, STAU1, STBD1, STEAP2, STK10, STK25, STK26, STK33, STK38, STK39, STMP1, STPG4, STRADA, STRN, STRN3, STX3, STX4, STXBP3, SUFU, SUGP2, SUGT1, SUMO1, SUOX, SUPT3H, SVIL, SYAP1, SYMPK, SYNE1, SYPL1, SYT12, SZRD1, TADA2B, TAF1B, TAF2, TAF6, TALDO1, TANK, TAOK3, TBC1D1, TBC1D10B, TBC1D13, TBC1D14, TBC1D19, TBC1D20, TBC1D23, TBC1D2B, TBC1D4, TBC1D5, TBCB, TBCEL, TBKBP1, TBL1XR1, TBPL1, TBX6, TCAIM, TCEA1, TCP11L1, TCP11L2, TDRD7, TDRKH, TENT2, TENT4B, TENT5C, TESK2, TET1, TEX264, TFB1M, TFCP2, TFEB, TFG, TGFA, TGFBR2, TGIF1, TGIF2, TGM1, TGOLN2, THAP1, THAP8, TICAM1, TIGD1, TIMM21, TIMMDC1, TIMP2, TIPE1, TIPRL, TIRAP, TK2, TLE1, TLE3, TM2D1, TM9SF2, TM9SF3, TMBIM1, TMBIM4, TMC8, TMED2, TMED7, TMED9, TMEM102, TMEM106A, TMEM126B, TMEM135, TMEM14A, TMEM150B, TMEM165, TMEM170B, TMEM181, TMEM182, TMEM212, TMEM216, TMEM222, TMEM237, TMEM243, TMEM248, TMEM250, TMEM259, TMEM33, TMEM37, TMEM39A, TMEM41B, TMEM51, TMEM63A, TMEM65, TMEM70, TMEM87B, TMEM94, TMLHE, TMT1A, TNFAIP1, TNFRSF14, TNFRSF19, TNFRSF1A, TNFRSF21, TNFSF13, TNFSF4, TNIP2, TNKS2, TNNI2, TNPO3, TNRC18, TNS1, TNS2, TNS3, TOB1, TOB2, TOE1, TOGARAM1, TOGARAM2, TOM1L1, TOP1, TOR4A, TOX4, TP53BP2, TP53INP2, TPCN2, TPD52L2, TPK1, TPM1, TPM3, TPM4, TPST1, TRA2A, TRAF1, TRAF6, TRAM1, TRAPPC10, TRAPPC14, TRAPPC6B, TRDMT1, TRIB1, TRIB3, TRIM13, TRIM14, TRIM21, TRIM24, TRIM47, TRIM8, TRIO, TRIP10, TRIP11, TRIP12, TRIQK, TRMT112, TRPM2, TSC1, TSEN15, TSLIG3A, TSPAN13, TSPAN4, TST, TTC7A, TTL, TTLL4, TTYH3, TUBA1C, TUBA4A, TUBB2A, TUBB2B, TUBB3, TUBB4B, TUBGCP2, TUFT1, TULP3, TUT7, TXN, TXNDC12, TXNDC5, TXNDC9, TXNIP, TXNRD2, TYMP, TYROBP, U2AF1, UAP1, UBALD2, UBAP1, UBC, UBE2B, UBE2D2, UBE2D3, UBE2E1, UBE2E3, UBE2F, UBE2G1, UBE2G2, UBE2J1, UBE2N, UBE2Q1, UBE2T, UBE2W, UBE2Z, UBE3A, UBE3C, UBQLN1, UBR5, UBXN7, UCHL3, UEVLD, UGDH, UGGT1, UGP2, UNC13D, UNC50, UNC80, UQCC1, UQCC6, USF2, USO1, USP12, USP14, USP25, USP3, USP30, USP31, USP34, USP4, USP48, USP8, USP9X, UTRN, UXS1, VAC14, VAMP3, VAMP4, VAMP5, VAPA, VASN, VASP, VAT1, VCAN, VEGFA, VEGFB, VEZF1, VHL, VKORC1, VOPP1, VPS18, VPS26C, VPS28, VPS33A, VPS36, VPS37A, VPS39, VPS4B, VPS50, VPS51, VRK2, VSIG2, WARS1, WASF1, WASHC4, WBP2, WDFY2, WDFY3, WDR13, WDR41, WDR45B, WDR47, WDR48, WDR90, WDR91, WIPI1, WNT2B, WSB2, WTAP, WWC2, WWP2, XBP1, XKR4, XKR9, XPO4, XPO6, XPR1, YBEY, YBX1, YIF1A, YIPF3, YIPF5, YIPF6, YJEFN3, YPEL5, YTHDC1, YTHDC2, YTHDF1, YWHAB, YWHAE, YWHAG, YY1AP1, ZBED11, ZBED8, ZBTB14, ZBTB17, ZBTB38, ZBTB40, ZBTB45, ZBTB7A, ZC3H11A, ZC3H12A, ZC3H12C, ZC3H12D, ZC3H4, ZC3H8, ZCCHC2, ZCCHC8, ZDHHC16, ZDHHC21, ZDHHC5, ZER1, ZFAND2B, ZFAND5, ZFAT, ZFP36L1, ZFP64, ZFYVE16, ZFYVE9, ZGRF1, ZHX1, ZHX2, ZKSCAN2, ZMAT1, ZMPSTE24, ZMYM4, ZNF12, ZNF148, ZNF174, ZNF205, ZNF217, ZNF219, ZNF264, ZNF267, ZNF280D, ZNF281, ZNF296, ZNF3, ZNF318, ZNF326, ZNF33A, ZNF410, ZNF438, ZNF44, ZNF503, ZNF554, ZNF572, ZNF589, ZNF615, ZNF616, ZNF623, ZNF641, ZNF644, ZNF649, ZNF675, ZNF689, ZNF703, ZNF71, ZNF746, ZNF747, ZNF76, ZNF764, ZNF787, ZNF843, ZNRF1, ZRANB3, ZSCAN12, ZSCAN25, ZSCAN26, ZSCAN9, ZSWIM4, ZXDC, ZYX, ZZZ3
Column: NIHMS2011870-supplement-4.xlsx-Dias_et_al_Suppl_File_3_ENCODE-Unnamed_1

Paper: PMC11341200 (part 3 of 3)
